Paper: PMC12108865
Gene lists read by software from the paper's tables and supplementary files (Rummagene). Names were converted to human gene symbols, whatever the organism studied; row order is not kept.

Column: biology-14-00479.nxml-Table_2-Marker_Gene
Genes (10): KRT14 KRT5 KRT15 EPCAM ELF3 SERPINF1 FXYD3 IGFBP2 KRT17 TP63
